Paper: PMC9553428
Gene lists read by software from the paper's tables and supplementary files (Rummagene). Names were converted to human gene symbols, whatever the organism studied; row order is not kept.

Column: ott-15-1171.nxml--Gene_Symbol
Caption: response to CCRT. We found seven transcripts focusing on the protein modification process (GO:0036211) (**Table 1**)  Summary of Differentially Expressed Genes Associated with Protein Modification Process (GO:0036211) in Relation to Response to CCRT in Rectal CarcinomaUBE2CUBDNEDD4LST6GAL1BACE2UBE3BHUWE1
Genes (7): ST6GAL1 NEDD4L BACE2 UBE3B UBD HUWE1 UBE2C
